Gene lists read by software from the paper's tables and supplementary files (Rummagene). Names were converted to human gene symbols, whatever the organism studied; row order is not kept.

Genes (13): BEND4, CCND1, FSD2, GREM2, ITGBL1, KLF4, LYPD3, MDGA2, MXD1, RASGRP1, RORA, SLC26A9, SPTSSB
Column: Table_2.XLSX-Sheet1-mRNA
Caption: and 13 mRNAs based on the links of lncRNA-miRNA and miRNA-mRNA (Figure 4D and **Supplementary Table 2**)  The coefficients of correlation of Figure 4  Click here for additional data file

Genes (59): ACAT1, ADIPOQ, ANGPTL4, ASAP2, ATF2, ATP1B1, ATP2A2, BAD, BAX, BCL2, BGLAP, BHLHE40, CALB1, CAV1, CCND1, CCND3, CD14, CD36, CDH1, CDKN1A, CDKN1B, CEBPA, CFLAR, CLDN2, CSF1, CYP19A1, CYP1A1, CYP3A5, DBI, DDIT4, DKK4, ELK1, GDF15, GK, HMOX1, LIPE, MAOA, NCOR1, NFKB1, NOTCH4, PHB1, PODXL, POU2F1, PPIG, RARB, REN, RPS6KA3, S100P, SERPINE1, SLC2A4, SOCS7, SRF, TNFRSF11B, TNFRSF21, TRPV6, TXNIP, UGT1A1, UGT1A9, VLDLR
Column: Table_1.XLSX-Sheet1-mRNAs
Caption: receptors and their targeted genes. The related networks were demonstrated in Figure 3 and **Supplementary Table 1**  The coefficients of correlation of Figure 3  Click here for additional data file

Paper: PMC8062980
